Paper: PMC12756548
Source: Rummagene, which extracts columns of genes from supplementary tables. Genes are given as human symbols even where the study used another organism, and not in the table's order.

Column: mmc3.xlsx-Sheet1-Unnamed_1
Genes (32): ANGPT1, APCS, APP, ARF4, B2M, BIN2, C4BPA, C5, CHRDL2, CKMT1A, COL27A1, CRP, CTSB, DHX33, DMBT1, F2, FCN2, FERMT3, HAL, HPR, MAN1A1, MRPL19, NEDD1, PEBP4, PRR4, RAB7A, RUVBL2, SERPINB3, SETX, SLC24A4, SYNE2, ZFYVE27

Column: mmc3.xlsx-Sheet1-Unnamed_5
Genes (125): ACTG2, AFM, AHCY, AHSG, ALB, ALOX12B, ANXA2, APOF, C1QA, C1QC, C4BPB, C8A, C9orf78, CADPS2, CALML5, CAT, CENPE, CFAP251, CHMP4B, CHRDL2, COG4, COLEC10, CORO1A, CPB2, CRIP1, CST4, CSTA, DCD, DDX5, DNAH12, DNAH5, DNAH9, DNTTIP2, DSG1, EDC4, EIF5A, FAM47E-STBD1, FGL2, FLG, GM2A, GNPTG, H2AZ2, H3-3A, HABP2, HGFAC, HNRNPA1, HSD17B4, HSPD1, IGFALS, IGFBP2, IGLL5, ITGBL1, ITIH1, IVL, JUP, KANSL3, KRT1, KRT27, KRT71, LALBA, LMAN2, LORICRIN, LRRC4, LRRC75A, LRTM3, MFN2, MGAT1, MKRN3, MRPL19, MUCL1, NAV1, NDUFAF5, NRAP, OAF, OLFML2B, OPN5, PAM, PCLO, PKM, PLAT, PLEC, PLG, PLTP, POLR1B, PON1, PPP2R2A, PRB1, PRB4, PRDX1, PRX, PSAPL1, QSOX1, RAB10, RAB1B, RETN, RPL27A, RPL29, RPL37A, RPS3, RPS9, RUNDC3A, S100A6, S100A7, SERPINA3, SERPINF1, SETX, SKIL, SPRR2D, SRSF2, TCP11, THAP4, TOP3B, TOR1A, TPM3, TUBB, UQCRC2, VAT1, VEPH1, WDR75, ZFR, ZNF266, ZNF441, ZNF518A, ZNF718, ZSWIM5

Column: mmc3.xlsx-Sheet1-Unnamed_9
Genes (37): AFM, ANGPT1, APCS, APOB, APP, ARF4, BIN2, C4BPA, C5, C9, CD36, CDC42, CDSN, CFH, CFHR1, COL27A1, CRP, CTSB, DHX33, DNAH5, DSC2, F11, F2, FCN2, GSN, NEDD1, PEBP4, PIGR, PROC, PRR4, RBBP7, SERPINB3, SETX, SLC24A4, SPRR1B, SYNE2, ZFYVE27

Column: mmc3.xlsx-Sheet1-Unnamed_13
Genes (88): AFM, AHCY, ALB, ALOX12B, ANXA2, APOH, BPIFB1, C1QA, C1QC, C4B, C4BPB, C9orf78, CADPS2, CALML5, CAPNS1, CAT, CCDC144A, CENPE, CFAP251, CHMP4B, CORO1A, CPB2, CST4, CSTA, DCD, DNAH12, DNAH5, DNAH9, DNTTIP2, DSG1, EDC4, EIF5A, F11, FGB, FGL2, FLG, HABP2, HNRNPA1, HSD17B4, HSPD1, IGLL5, ITIH4, KANSL3, KRT71, LALBA, LMAN2, LRRC4, LRTM3, MST1, MUCL1, NAV1, NRAP, OLFML2B, OPN5, PAM, PCLO, PKP1, PLAT, PLEC, PLG, PLTP, POLR1B, PON1, PPP2R2A, PRB1, PRB4, PRDX1, PSAPL1, RAB1B, RPL27A, RPL29, RUNDC3A, S100A7, SACS, SCPEP1, SERPINF1, SERPING1, SKIL, SRSF2, TCP11, TOP3B, TUBB, VAT1, WDR75, YWHAZ, ZFR, ZNF441, ZSWIM5

Column: mmc4.xlsx-Sheet1-Unnamed_1
Genes (8): AOC1, APOL1, EPHA10, IDE, MASP2, MBL2, PLPBP, TF

Column: mmc4.xlsx-Sheet1-Unnamed_7
Genes (11): AOC1, APOL1, C8A, CPN1, DNAH11, EPHA10, FAM47E-STBD1, IDE, MASP2, MBL2, MRPL19
